Paper: PMC6434575
Source: Rummagene, which extracts columns of genes from supplementary tables. Genes are given as human symbols even where the study used another organism, and not in the table's order.

Column: ECE3-9-3059.nxml--Allocated_to
Caption: different populations (the abbreviation of each cluster is corresponded to those designated in Table **4**)  Assignment numbers and allocation of S. mariqueter individuals (n = 641) statistics from 14 locationsC1C2C3C4C5C6C7C8C9C10C11C12C13
Genes (9): C12orf57, C2, C3, C4A, C5, C6, C7, C9, SUPT20H
